Paper: PMC8683514
Gene lists read by software from the paper's tables and supplementary files (Rummagene). Names were converted to human gene symbols, whatever the organism studied; row order is not kept.

Column: main.nxml--Gene_symbol
Caption: Teng et al. (2020a) procedure (Table 4) and the primers used are shown in **Table 5**  List of primers used for qPCR of the jejunum tissue samples gene expression of tight junction proteins, immune genes, and nutrient transporter genes in broiler chickens on 6 d post-infection fed different treatment dietsHousekeeping genesGAPDHβ-actinHMBSTJP1ZO1CLDN1JAM2OCLNIG2IL2IL6NTG3Muc2SGLT1GLUT5EAATPEPT1BoATLAT1
Genes (11): OPA1, JAM2, SLC2A5, HMBS, SLC15A1, CLDN1, SLC5A1, OCLN, IL2, IL6, GAPDH
